Paper: PMC12171257
Gene lists read by software from the paper's tables and supplementary files (Rummagene). Names were converted to human gene symbols, whatever the organism studied; row order is not kept.

Column: sj-docx-3-smo-10.1177_20503121251341114.docx-0-Key_TF
Genes (32): AR, ATF4, BRCA1, CEBPB, CREB1, ESR1, ETS1, ETS2, FOS, FOSL1, FOXA1, FOXM1, GATA3, HDAC1, HIF1A, IRF1, IRF3, JUNB, JUND, MYC, NFE2L2, NKX2-1, POU2F1, PPARG, RARA, RELA, RUNX2, SP1, SP3, STAT1, STAT3, TWIST1
